Gene lists read by software from the paper's tables and supplementary files (Rummagene). Names were converted to human gene symbols, whatever the organism studied; row order is not kept.

Genes (6): ALMS1, BTN2A1, CRYBB2, PPIE, TF, TYW1
Column: ddv194.nxml--Regulated_gene_pseudogene_parent_gene
Caption: included a pseudogene locus where the co-located eSNPs was in LD with GWAS-SNPs (Table **5**)  Examples of pseudogenes co-located with an eSNP that regulates the pseudogene's parent genePPIEALMS1TFBTN2A1TYW1CRYBB2

Genes (22): ATAD3A, C1orf159, C1orf174, CDK11A, CDK11B, CEP104, CFAP74, DFFB, FAAP20, HES4, MMEL1, MMP23B, NADK, PANK4, PDCD2, PLCH2, PRKCZ, RER1, SLC35E2B, TNFRSF14, TPRG1L, WRAP73
Column: supp_ddv194_ddv194supp_table.xlsx-Suppl_table1_first1000lines-Unnamed_16
Caption: Supplementary Data

Paper: PMC4512630
